Paper: PMC12120127
Source: Rummagene, which extracts columns of genes from supplementary tables. Genes are given as human symbols even where the study used another organism, and not in the table's order.

Column: 42003_2025_8177_MOESM1_ESM.pdf-5-Unnamed_0
Genes (10): PLCG2 EPDR1 FERMT2 CHRNA3 PSEN2 GSK3B BCHE NTN5 HS3ST5 MYO15A

Column: 42003_2025_8177_MOESM1_ESM.pdf-10-Gene_name
Genes (12): SORL1 BCHE GSK3B MYO15A ADAM10 PSEN2 EPDR1 SLC24A4 APOC1 ABCA1 WNT3 TNIP1

Column: 42003_2025_8177_MOESM2_ESM.pdf-14-Gene_name
Genes (12): GSK3B ADAM10 APOE EPDR1 ABCA7 FERMT2 APOC1 ANK3 BCKDK CHRNA3 BCHE ABCA1

Column: 42003_2025_8177_MOESM2_ESM.pdf-16-HS3ST5
Genes (10): SLC24A4 MYO15A PSEN2 RASGEF1C TNIP1 SORL1 PLCG2 USP6NL NTN5 WNT3

Column: 42003_2025_8177_MOESM2_ESM.pdf-22-ADAM10
Genes (10): PSEN2 EPDR1 SORL1 APOC1 TNIP1 MYO15A GSK3B SLC24A4 BCHE WNT3

Column: 42003_2025_8177_MOESM5_ESM.xlsx-Sheet1-Bellenguez_C_et_al_New_insights_into_the_genetic_etiology_of_Alzheimer_s_disease_and_related_dementias_Nat_Genet_54_412_436_2022
Genes (35): SPDYE3 CR1 CLU ACE IL34 CD2AP ABCA7 USP6NL SPPL2A PLCG2 FERMT2 WNT3 PTK2B SPI1 BIN1 CLNK UNC5CL APH1B EED INPP5D ABI3 EPDR1 TREML2 MS4A4A SLC24A4 CASS4 MINDY2 BCKDK ADAMTS1 TREM2 SORL1 TSPOAP1 HLA-DQA1 SCIMP EPHA1

Column: 42003_2025_8177_MOESM5_ESM.xlsx-Sheet1-Unnamed_3
Genes (39): ICA1 PLEKHA1 RBCK1 COX7C WDR12 ANKH NCK2 ABCA1 HS3ST5 ANK3 JAZF1 SIGLEC11 GRN SNX1 SEC61G SHARPIN FOXF1 RHOH TMEM106B MYO15A ADAM17 MME CTSB RASGEF1C LILRB2 PRKD3 IDUA CTSH DOC2A KLF16 WDR81 PRDM7 SORT1 MAF TSPAN14 BLNK TNIP1 SLC2A4RG APP
